Paper: PMC7691159
Source: Rummagene, which extracts columns of genes from supplementary tables. Genes are given as human symbols even where the study used another organism, and not in the table's order.

Column: mmc2.xlsx-Sheet1-Unnamed_1
Caption: Table S1. Upregulated Genes
Genes (399): SNAP25 CYP1B1 HSPA6 KRT15 XKR5 CNNM4 ACTA2 HS3ST2 RTKN2 RSPO3 CCDC163 ARHGAP20 CHI3L1 UBQLNL CRLF3 KDR SERPINE3 GSG1 DLG2 ARHGAP27 RNF150 MGARP PLP1 IL27RA EHD3 RNF128 DPH6 FAM234B ST6GALNAC2 UVSSA ADAMTS4 RHPN2 SFRP1 CTSO ARMC5 RHOU FAM151B DMPK PNPLA2 KCTD14 ZDHHC23 MX1 SEMA7A ARHGEF26 ANLN TMEM150A MANSC1 PHOSPHO2-KLHL23 GJB2 B3GALT4 CFAP298-TCP10L ZNF527 RIPOR3 RAB39B MNS1 DUSP19 CAVIN3 IFT27 IER2 C1orf198 TARS3 RAET1E CBX7 CSF2 PPP4R4 CLEC14A NUDT3 HAS1 ANGPTL4 IGFBP3 ABCB1 GAGE1 CDH5 WDR76 CD14 VCAM1 DDIT4 TMEM184A CBX5 PEX10 ADAM19 IRF7 MYBPH DNAL4 POFUT2 CPS1 EFNB1 MMP13 MUC19 CLEC11A P4HA3 ENPP6 ZNF445 H1-3 ZNF229 DVL2 BMP6 A2M ZNF727 H2AC14 ATP8A1 EPGN NCF1 CTHRC1 RAB43 PCDH12 NID2 TRIM16 CEMP1 LAMA3 TMCO6 TRAPPC2 BST2 SLITRK1 CHRDL1 CA12 DTD2 SLC25A18 H3-5 IL1B MND1 PLS1 PDK3 GUCY1A2 GPC4 EVI2B SLC27A1 XTBD1 FDCSP CLEC3B ZNF646 JMJD7-PLA2G4B FADS2 ZAR1 SSPN GAD1 SLC12A8 SFRP2 SLC47A1 TMEM119 EN1 TRIB3 FANCD2 TXNRD3 CORO6 FCF1 AKAP7 INKA2 SLC33A2 PLSCR4 KCTD18 MMP1 SFXN2 ASDURF LOC107986800 SDHAF1 POC1B-GALNT4 CYFIP2 IL33 ANKRD1 SLC26A4 MTCL3 C1QTNF6 FIBIN ADAMTS3 CNOT3 WDR62 TSSC4 BRINP2 PEX5 FAHD2B BRINP1 PTGS2 CXCL6 RNF103-CHMP3 GPBAR1 PDE4A LBP IL36R RNF180 ANGPTL5 KLHL23 FOXP4 ACADS ADAMTS15 RANBP3L SKA2 USP2 SERP1 COL14A1 DPT MAP3K1 QDPR LITAF PI16 DDX51 NOTCH2NLA CAVIN2 SULT1A4 ANKS3 GDPD5 ZNF583 SPOCK1 PLCD3 TBL2 PPP3R1 H1-5 NR4A1 AQP9 SLC16A13 PDZD2 BANK1 HOMER3 PFAS TMOD1 RPS29 SLC4A8 CKAP2L STX12 CIMAP1B CDK15 IFIT1 PCSK1 RRP1 ULBP3 CCDC106 PCBD2 LYZ LTC4S PDE3A MARK2 LIX1L SLC25A45 NUDT15 BAALC GSTCD LGALSL SPP1 PSTPIP2 RBM14-RBM4 HMCN1 MRPL41 ADGRG2 NACAD ISG15 PTGDS ERV3-1-ZNF117 RPUSD1 PARD6B BCL2A1 GOLGA8F PCBD1 PPARG CCDC159 TP53I13 FRRS1 TP53RK ACTR5 NPDC1 CLDN11 CSRNP3 ERG PLA2G4B KRT75 DFFB ITM2C CA13 PER2 PCDHA6 ATP8B3 C5 HOXA5 SULT1A3 SORBS1 TRIM6-TRIM34 P3H1 MAN2B1 CA2 H1-1 IFIH1 DUSP1 ZNF177 BORA ARID5A IGFBP4 ZNF414 CD24 GLYATL2 SMIM21 SLAMF7 NTS SMOX PNMA2 PGAM5 MEF2C TLCD4 MISO1 KRT80 KIAA0408 DAPK3 ANOS1 CCDC181 RPUSD2 MCF2 CEP55 MYO5B TPTEP2-CSNK1E PTRH1 ADAMDEC1 PLBD1 NHERF1 ADM2 KCTD2 ZNF135 TOR3A EIF5A2 ATP5MF-PTCD1 NSUN7 GOLGA6L10 CD163 H2AC7 ACAN INSIG1 FOLR3 SULF1 GAGE12G ZBTB3 HTR2A RAP2A TTC39A SLC39A3 RHOF RGS16 HMG20B RPH3AL GRK1 IGIP CYP7B1 LBR TRIB2 DHRS9 COL18A1 NUPR1 COMP CAPN3 UGDH TNFAIP2 KIF18B CMPK1 HTR1F ITGA11 RASD1 FAIM2 GTF2H4 SCAND1 PPP1R9B AUNIP RBM42 TAPBP H4C3 CDH8 SLC19A2 HERC5 ANTXR2 TMCC2 ZNF616 SLC2A12 PLEKHF1 SAMD14 GDF15 MX2 YPEL1 ZNF879 LRRC17 CALML4 SKA1 DRC8 PGA5 LY75-CD302 B4GALT1 P2RY6 ME3 FOXP2 SLCO1C1 PCDHB14 ZNF852 NFATC2 CMKLR1 ZNF460 WDR55 EPHA7 STEAP4 MGST2 PCDHGA6 PRSS3 DNAH14 NCKAP5 FABP3 CENPE
